Paper: PMC8479784
Source: Rummagene, which extracts columns of genes from supplementary tables. Genes are given as human symbols even where the study used another organism, and not in the table's order.

Column: mmc2.xlsx-Suppl_Table_4-Name
Caption: the expression profiles of genes coding for transcription factors, cytokines and cytokine-receptors (Figures 3F–3H; **Table S4**)  Table S4. Gene expression data of CXCR5+ NK cells isolated from pLN of chronically SIVagm-infected AGM, related to Figure 3The gene expression profiles of CXCR5+ NK cells were compared to that of the predominant NK cell subpopulation in pLN, i.e. NKG2a/chighCD16- NK cells (n = 3 AGM)
Genes (29): LAMP1, CXCR5, LAMP2, IL27RA, IFNGR2, IFNG, GATA3, IL21, EOMES, CSF2, IL21R, IL2RG, IL6ST, TBX21, IL4, CCR7, CSF2RA, IFNGR1, BCL6, CSF2RB, IL2RB, IL6R, IL4R, RORC, IL15RA, IL6, IL27, IL2RA, PRDM1
